Paper: PMC4870554
Gene lists read by software from the paper's tables and supplementary files (Rummagene). Names were converted to human gene symbols, whatever the organism studied; row order is not kept.

Column: srep26143.nxml--Gene
Caption: the values were normalized to the housekeeping gene GAPDH. Primer sequences are listed in **Table 1**  Forward and Reverse PrimersGAPDHSNAI1NOTCH1RECKCDK20CCND1
Genes (6): GAPDH, CDK20, CCND1, SNAI1, NOTCH1, RECK
